Source: Rummagene, which extracts columns of genes from supplementary tables. Genes are given as human symbols even where the study used another organism, and not in the table's order.

Genes (5): EEF2 GAPDH MDH2 RPL7 RPS9
Column: v1.xml-Table_4-Dataset_1; v1.xml-Table_4-Unnamed_3

Paper: PMC13806688
